Paper: PMC7973792
Gene lists read by software from the paper's tables and supplementary files (Rummagene). Names were converted to human gene symbols, whatever the organism studied; row order is not kept.

Column: 41598_2021_Article_85780.nxml--Gene
Caption: AS3MT, NOS3, ICAM1, VCAM1, SOD2 and APOE genes were analyzed by Chi-square test (Table **4**)  Distribution of genotype frequencies among the patient groups. The data were analyzed by Chi-square Test and shown as mean ± SE value. The association analyses were then adjusted for age, sex, BMI, hypertension and diabetes and analyzed by binary logistic regression. Significant values (P < 0.05) are typed in bold fontAS3MTAGGGNOS3AArs3918188ACICAM1CGVCAM1TTCTSOD2APOEGT
Genes (9): NOS3, VCAM1, CTSG, SOD2, APOE, AS3MT, ICAM1, ASAH1, TEAD1

Column: 41598_2021_85780_MOESM2_ESM.xlsx-Ensembl_VEP_Result-SYMBOL; 41598_2021_85780_MOESM2_ESM.xlsx-Ensembl_VEP_Result-HGNC_ID
Caption: if the selected intronic SNPs of this study can affect transcription (see Supplementary Table **S7**)  Supplementary Information 2
Genes (7): TOMM40, VCAM1, SOD2, NOS3, ICAM1, APOE, AS3MT

Column: 41598_2021_85780_MOESM1_ESM.docx-0-Gene; 41598_2021_85780_MOESM1_ESM.docx-1-Gene
Caption: SOD2 and APOE genes were analyzed by Chi-square test (Table 4 and Supplementary Table **S1**)  Supplementary Information 1
Genes (6): APOE, AS3MT, VCAM1, ICAM1, NOS3, SOD2
